Paper: PMC12126668
Source: Rummagene, which extracts columns of genes from supplementary tables. Genes are given as human symbols even where the study used another organism, and not in the table's order.

Column: sj-xlsx-2-tae-10.1177_20420188251343140.xlsx-Table_S1-Table_S2_Association_of_the_Plasma_Protein_with_Metabolic_Diseases_Mendelian_randomisation_analysis_results_discovery; sj-xlsx-2-tae-10.1177_20420188251343140.xlsx-Table_S2-Table_S3_Association_of_the_Plasma_Protein_with_Metabolic_Diseases_Multiple_sensitivity_analysis_results_discovery
Genes (493): ABHD14B, ABL1, ACAA1, ACE2, ACY1, ADA2, ADAM22, ADAM23, ADGRG2, ADH4, ADM, AGRP, AGXT, AHCY, AHSP, AIF1, ALDH1A1, AMBP, ANXA11, AOC3, APOM, APRT, ARG1, ARHGAP1, ARHGAP25, ART3, ASGR1, ATG4A, ATOX1, ATP5IF1, AXL, B4GALT1, B4GAT1, BANK1, BAX, BCAM, BCAN, BCL2L11, BLMH, BMP6, BPIFB1, BSG, BTN2A1, BTN3A2, C19orf12, C2, C4BPB, CA1, CA13, CA2, CA3, CA5A, CASP10, CBLIF, CCL11, CCL13, CCL17, CCL2, CCL27, CCL4, CCL5, CCN1, CCN2, CCN3, CCS, CD109, CD164, CD1C, CD207, CD209, CD22, CD244, CD274, CD276, CD300LF, CD300LG, CD302, CD34, CD38, CD4, CD46, CD48, CD5, CD58, CD63, CD74, CD83, CD93, CD99L2, CDCP1, CDH1, CDH17, CDH2, CDH3, CDH5, CDH6, CDKN1A, CDSN, CEACAM5, CEACAM8, CELA3A, CEP20, CEP43, CERT1, CKAP4, CLC, CLEC1A, CLEC1B, CLEC4G, CLEC6A, CLMP, CLPP, CNTN3, CNTN4, CNTN5, COMP, COX5B, CPA1, CPA2, CPB1, CPPED1, CPXM1, CR2, CRACR2A, CREG1, CSF1, CST3, CST6, CST7, CTF1, CTRB1, CTRC, CTSC, CTSF, CTSO, CTSV, CTSZ, CX3CL1, CXADR, CXCL13, CXCL17, CXCL3, CXCL8, CXCL9, DAB2, DAG1, DAPP1, DARS1, DBI, DCBLD2, DCXR, DDR1, DIABLO, DKK1, DKK3, DKK4, DLL1, DNER, DNMBP, DNPH1, DPP10, DPP4, DSG2, EBAG9, EGFR, EGLN1, ELOA, ENO1, ENO2, EPO, EPS8L2, ERBB2, ERBB4, EREG, ESAM, F9, FABP1, FABP2, FABP4, FADD, FAM3B, FAP, FBP1, FCAR, FCER2, FCGR2B, FCRL1, FCRL5, FCRL6, FETUB, FGF2, FGR, FKBP1B, FKBP5, FLT3LG, FLT4, FMNL1, FOLR1, FOLR2, FOLR3, FOXO3, FST, FSTL3, FURIN, GAL, GALNT10, GAS6, GFRA1, GFRA2, GFRA3, GGT5, GLB1, GLOD4, GLRX, GMPR, GNLY, GOLM2, GP2, GPA33, GPR37, GSTA1, GUCA2A, GYS1, GZMA, GZMB, GZMH, HBEGF, HEXIM1, HGF, HPGDS, HS6ST1, HSPA1A, HSPB6, HYAL1, ICA1, ICAM2, ICAM3, ICOSLG, IDS, IDUA, IFNGR1, IGF2R, IGFBP2, IGFBP6, IGFBP7, IL15, IL16, IL18BP, IL19, IL1R1, IL2RA, IL4R, IL5RA, IL6, INHBC, IRAG2, ITGA5, ITGA6, ITGAM, ITGAV, ITGB2, ITGB6, ITGB7, KAZALD1, KDR, KIR2DL3, KITLG, KLK1, KLK8, KLRB1, KLRD1, KRT18, KYNU, L1CAM, LAG3, LAMP2, LAT2, LAYN, LDLR, LEP, LGALS4, LGALS8, LGALS9, LILRA5, LILRB1, LILRB4, LRP11, LRRN1, LTA, LTBR, LY6D, LY96, MANF, MANSC1, MAP2K6, MAP3K5, MB, MCFD2, MDK, MED18, MERTK, MET, METAP2, MLN, MME, MMP8, MMP9, MOG, MPIG6B, MPO, MSR1, MSTN, MYO9B, MYOC, NAAA, NBL1, NBN, NCAN, NCR1, NECTIN2, NELL1, NELL2, NID1, NID2, NMNAT1, NOS1, NPTXR, NPY, NRCAM, NRP2, NSFL1C, NT5C3A, NUDT5, OMD, OSCAR, OSM, P4HB, PADI4, PAG1, PAMR1, PARP1, PCDH1, PCDH17, PCSK9, PDCD1, PDGFC, PDGFRA, PECAM1, PGF, PGLYRP1, PI3, PIK3IP1, PLA2G10, PLA2G15, PLIN3, PLXNB3, PODXL, POLR2F, PON2, PPCDC, PPME1, PPP1R12A, PPP3R1, PRDX6, PRKAB1, PRKRA, PROC, PROK1, PRSS27, PRSS8, PRTFDC1, PRTN3, PSIP1, PSME1, PSMG3, PTPN1, PTPRF, PTPRM, PTPRS, QDPR, QPCT, RAB37, RARRES2, RBP2, REG1A, REG3A, RET, RIGI, RILP, RNASE3, RNASET2, ROBO1, ROBO2, ROR1, RRM2B, RSPO3, RTBDN, SAMD9L, SCAMP3, SCARA5, SCARB2, SCG2, SCG3, SDC4, SELE, SEMA3F, SEMA4D, SEMA7A, SEPTIN9, SESTD1, SETMAR, SEZ6L, SEZ6L2, SFRP1, SFTPD, SH2B3, SIAE, SIGLEC1, SIGLEC7, SLAMF7, SMAD1, SMARCA2, SMOC2, SNAP29, SOD1, SOD2, SPINK4, SPINT1, SPON1, SPON2, SPP1, SRP14, SRPK2, STAMBP, STK24, STX8, SUGT1, SULT2A1, SUMF2, TACC3, TAFA5, TARBP2, TBC1D17, TBC1D23, TBCC, TEK, TFF3, TGFA, TGFB1, TGFBI, TGFBR2, TGM2, THBD, THBS2, THBS4, TIE1, TIMD4, TIMP1, TMSB10, TNFRSF10B, TNFRSF12A, TNFRSF13B, TNFRSF13C, TNFRSF14, TNFRSF19, TNFRSF1A, TNFRSF1B, TNFRSF21, TNFRSF4, TNFRSF8, TNFRSF9, TNFSF11, TNFSF12, TNFSF13, TNFSF13B, TNFSF14, TPMT, TPP1, TRAF2, TXNDC15, TXNRD1, TYMP, TYRO3, UBAC1, ULBP2, USO1, UXS1, VCAM1, VEGFA, VWF, WARS1, WWP2, YES1

Column: sj-xlsx-2-tae-10.1177_20420188251343140.xlsx-Table_S3-Table_S4_Association_of_the_Plasma_Protein_with_Metabolic_Diseases_Mendelian_randomisation_analysis_results_replication; sj-xlsx-2-tae-10.1177_20420188251343140.xlsx-Table_S4-Table_S5_Association_of_the_Plasma_Protein_with_Metabolic_Diseases_Multiple_sensitivity_analysis_results_replication
Genes (85): AIF1, AMBP, AOC3, ARHGAP1, BCAN, BPIFB1, BSG, C2, CBLIF, CCL27, CCL4, CCN3, CD1C, CD207, CD302, CD46, CDH1, CEACAM8, CLC, CLEC4G, CPA1, CSF1, CTSO, CTSV, DLL1, DNER, DPP10, EGLN1, EREG, FAM3B, FCER2, FGR, FLT3LG, FOLR2, FSTL3, GYS1, GZMA, GZMH, HBEGF, HSPB6, HYAL1, IFNGR1, IL15, IL18BP, IL19, IL5RA, IL6, KIR2DL3, KRT18, LAYN, LTBR, MANSC1, MLN, MMP9, MSR1, NCR1, NECTIN2, NMNAT1, NRP2, OMD, OSM, PAMR1, PCDH17, PDCD1, PDGFRA, PPP3R1, PRKRA, PROC, PRTN3, RARRES2, ROBO1, SEMA3F, SEZ6L2, SIGLEC1, SLAMF7, SOD2, SPINT1, SPON1, TGFBR2, THBS2, TIMD4, TNFRSF21, TNFSF13B, UBAC1, VWF

Column: sj-xlsx-2-tae-10.1177_20420188251343140.xlsx-Table_S5-Table_S6_Association_of_the_Metabolic_Diseases_with_Plasma_Proteins_Mendelian_randomisation_analysis_results
Genes (54): AIF1, AMBP, BCAN, BPIFB1, BSG, C2, CBLIF, CCL27, CD46, CDH1, CEACAM8, CLC, CSF1, DLL1, DPP10, EREG, FCER2, FLT3LG, FOLR2, FSTL3, GZMA, HBEGF, HSPB6, HYAL1, IFNGR1, IL15, IL18BP, IL5RA, IL6, KIR2DL3, LAYN, LTBR, MANSC1, MMP9, MSR1, NCR1, NRP2, OMD, OSM, PDCD1, PDGFRA, PPP3R1, RARRES2, ROBO1, SEZ6L2, SIGLEC1, SLAMF7, SPON1, TGFBR2, THBS2, TIMD4, TNFRSF21, TNFSF13B, VWF
